Paper: PMC13596822 (part 1 of 3)
Gene lists read by software from the paper's tables and supplementary files (Rummagene). Names were converted to human gene symbols, whatever the organism studied; row order is not kept.

Column: pcbi.1014665.s002.xlsx-TableS2-Unnamed_1
Genes (1555): A2M, AAK1, ABAT, ABCA1, ABCA3, ABCB1, ABCB11, ABCB4, ABCC1, ABCC2, ABCC3, ABCC4, ABCC5, ABCD3, ABCG1, ABCG2, ABCG5, ABCG8, ABTB2, ACAA1, ACAA2, ACACA, ACACB, ACAD10, ACAD11, ACADL, ACADM, ACADSB, ACADVL, ACAT1, ACAT2, ACHE, ACKR4, ACLY, ACO1, ACO2, ACOT1, ACOT12, ACOT2, ACOT4, ACOT6, ACOT7, ACOT8, ACOX1, ACOX2, ACOX3, ACP1, ACP3, ACSF2, ACSL1, ACSL3, ACSL4, ACSL5, ACSL6, ACSM1, ACSM3, ACSM5, ACSS2, ACTA1, ACTA2, ACTB, ACTN3, ACVRL1, ADA, ADAMTS20, ADAMTS5, ADAMTSL5, ADARB1, ADCY10, ADCY2, ADGRG3, ADGRL3, ADH4, ADH6, ADH7, ADIPOQ, ADIPOR2, ADORA1, ADRM1, ADTRP, AFP, AGBL1, AGPAT2, AGRN, AGT, AGXT, AHSG, AIF1L, AIG1, AK4, AKR1B10, AKR1C1, AKR1C3, AKR1D1, AKT1, AKTIP, ALAS1, ALAS2, ALB, ALCAM, ALDH1A1, ALDH1B1, ALDH1L1, ALDH1L2, ALDH2, ALDH3A2, ALDH5A1, ALDH7A1, ALDH9A1, ALDOA, ALDOB, ALPG, ALPK2, ALPK3, ALPL, AMBP, AMD1, AMOTL2, AMPD1, AMZ1, ANGPT4, ANGPTL4, ANK3, ANKHD1, ANKRD1, ANKRD23, ANXA13, ANXA3, ANXA4, ANXA5, ANXA7, AOC2, AOX1, AP3S1, APCS, APEH, APLF, APOA1, APOA2, APOA4, APOA5, APOB, APOBEC2, APOC1, APOC3, APOC4, APOD, APOE, APOO, APP, APRT, AQP3, AQP7, AQP9, AR, ARAP2, AREG, ARG1, ARG2, ARHGAP44, ARHGEF19, ARHGEF2, ARL4A, ARNT, ASB14, ASB16, ASL, ASNS, ASPH, ASS1, ATAD1, ATF3, ATF4, ATG3, ATG5, ATG7, ATP1A1, ATP1B1, ATP2B2, ATP5F1A, ATP5F1E, ATP5MG, AVPR1A, AXIN2, B2M, B4GALT5, B4GAT1, BAAT, BAD, BAG2, BAIAP2L1, BAK1, BANF1, BATF, BAX, BCAR1, BCL2, BCL2L1, BCL2L13, BDH2, BECN1, BET1, BHLHE41, BHMT, BICDL1, BIRC5, BLVRA, BLVRB, BMP2, BMP4, BMP7, BNC1, BNIP3, BPHL, BRD3, BRI3BP, BRICD5, BRPF1, BUB1, C1QBP, C1QTNF6, C1R, C1S, C2, C3, C4A, C4B, C5, C6, C8A, C8B, C8G, C9, CABCOCO1, CACNA1D, CACNG1, CALR, CALU, CAMKK1, CAPG, CAPN8, CAPSL, CASP3, CASP6, CASP9, CASQ1, CAT, CAV1, CAV2, CAV3, CAVIN1, CAVIN3, CAVIN4, CBARP, CBR1, CBS, CCAR1, CCAR2, CCL2, CCL3, CCL5, CCL7, CCN1, CCN2, CCN5, CCNA1, CCNA2, CCNB1, CCNB2, CCND1, CCND3, CCNE1, CCNG1, CCNG2, CCT3, CD14, CD163, CD177, CD200, CD34, CD36, CD3E, CD46, CD52, CD55, CD59, CDC20, CDC27, CDC34, CDCA3, CDCA5, CDH1, CDK1, CDK4, CDKN1A, CDKN1C, CDKN2A, CDKN3, CDO1, CDON, CDV3, CEBPA, CEBPD, CEBPG, CELF5, CEMIP, CEP170B, CES1, CES2, CES3, CFB, CFH, CFI, CFL2, CFTR, CHAC1, CHCHD2, CHD7, CHKB, CHORDC1, CHPT1, CHRNA2, CHST1, CHST3, CIDEA, CIDEC, CILP, CIRBP, CISD1, CKMT2, CLDN1, CLEC18A, CLEC4F, CLU, CLUH, CLYBL, CMPK2, CMTM6, CMYA5, CNDP2, CNP, COL14A1, COL17A1, COL1A1, COL1A2, COL3A1, COL4A1, COL4A2, COL5A1, COL5A3, COL6A3, COLQ, COMT, COMTD1, COX15, COX20, COX4I1, COX5A, COX5B, COX6B2, COX7C, CP, CPM, CPNE2, CPS1, CPT1A, CPT1B, CPT2, CPZ, CRABP2, CRAT, CREB3L3, CRELD2, CRIP2, CROT, CRP, CRYAA, CRYAB, CRYBA2, CS, CSAD, CSF1, CSN2, CSRP2, CSRP3, CSTA, CTBP2, CTH, CTNNB1, CTNND1, CTSB, CTSC, CTSD, CTSK, CTSW, CXCL1, CXCL10, CXCL12, CXCL14, CXCL2, CXCL8, CXCR4, CXXC4, CXXC5, CYB5B, CYB5R3, CYCS, CYP11A1, CYP17A1, CYP19A1, CYP1A1, CYP1A2, CYP24A1, CYP26B1, CYP27A1, CYP2A6, CYP2B6, CYP2C18, CYP2C19, CYP2D6, CYP2E1, CYP39A1, CYP3A4, CYP3A7, CYP4A11, CYP4A22, CYP4B1, CYP4F11, CYP4V2, CYP51A1, CYP7A1, CYP8B1, DAB2, DAG1, DAP, DAPK2, DARS2, DBI, DBP, DCLK1, DDC, DDIT3, DECR1, DECR2, DES, DGAT1, DGAT2, DGKH, DHCR24, DHCR7, DHFR, DHRS4, DHRS7C, DHRS9, DIABLO, DIO2, DLAT, DLC1, DLST, DMGDH, DNAH6, DNAJA1, DNAJA2, DNAJA4, DNAJB1, DNAJB9, DNAJC15, DNMT1, DNMT3A, DNMT3B, DPEP1, DPP4, DSC1, DSP, DUT, E2F8, EBI3, ECH1, ECHS1, ECI1, ECI2, EEF1A2, EEF1D, EEF1G, EEF2, EFHD1, EFNA4, EFR3B, EGF, EGFR, EGR1, EHD1, EHHADH, EIF2B3, EIF2S1, EIF3D, EIF3H, EIF3I, EIF3J, EIF4EBP1, ELN, ELOVL4, ELOVL5, ELOVL6, ENG, ENGASE, ENO1, ENO2, ENO3, ENPP3, ENTPD8, EPCAM, EPHB4, EPHX1, EPHX2, EPS8L2, ERBB3, ERMP1, ERN1, ERP29, ERVFRD-1, ESPN, ESR1, ESR2, ETFA, ETFB, ETFDH, ETV4, ETV5, EXTL1, EYA4, EZR, F10, F11, F13B, F2, F5, F7, FA2H, FAAH, FABP1, FABP2, FABP3, FABP4, FABP5, FABP6, FABP7, FADS1, FADS2, FAH, FAIM, FAM131B, FAM162A, FAM217B, FASN, FASTKD2, FAT2, FBLIM1, FBLN1, FBN1, FBP1, FBP2, FBXO21, FBXO30, FBXO32, FBXO40, FBXO5, FBXW7, FCGR2A, FDFT1, FDPS, FECH, FERMT1, FGA, FGB, FGFBP1, FGFR2, FGFR3, FGFR4, FGFRL1, FGG, FHL1, FKBP1A, FKBP4, FKBP5, FMO1, FMO5, FN1, FOS, FOSB, FOXA1, FOXP4, FRMD6, FSCN1, FTCD, FTH1, FUS, FZD2, FZD7, G0S2, G3BP1, G6PC1, GAD1, GADD45B, GALT, GAPDH, GARS1, GART, GATA6, GATM, GCDH, GCH1, GCHFR, GCK, GCKR, GCLC, GCLM, GCNT1, GCSH, GDE1, GDF15, GFPT1, GJA1, GJA4, GK, GLG1, GLOD4, GLRB, GLRX, GLS2, GLUD1, GLUL, GM2A, GMFB, GMPR, GNA13, GNA14, GNAS, GNE, GNG13, GNL3, GOLGA8A, GOPC, GOT1, GPAM, GPAT3, GPC3, GPD1, GPD2, GPT, GPX2, GPX3, GPX4, GRB10, GRHPR, GRN, GRPEL1, GRPEL2, GSR, GSTA1, GSTA2, GSTA3, GSTA4, GSTA5, GSTK1, GSTM1, GSTM2, GSTM3, GSTM4, GSTP1, GSTT2, GUCY2C, GYS2, H1-0, H1-2, H1-3, H1-4, HACL1, HADH, HADHA, HADHB, HAL, HAO2, HBA1, HBA2, HCAR1, HCAR2, HCN4, HDC, HDLBP, HELLS, HEPACAM, HEPHL1, HEXB, HEY1, HGF, HHATL, HHEX, HIGD1A, HIPK2, HIVEP1, HIVEP3, HJURP, HK2, HKDC1, HLA-DRB5, HMGA1, HMGB2, HMGCL, HMGCR, HMGCS1, HMGCS2, HMOX1, HNF1A, HNF4A, HNMT, HNRNPAB, HOXA5, HOXB2, HOXB7, HOXC5, HOXD10, HPGD, HPRT1, HPX, HRC, HSD11B1, HSD11B2, HSD17B1, HSD17B11, HSD17B13, HSD17B2, HSD17B3, HSD17B4, HSD17B7, HSD3B1, HSD3B7, HSDL2, HSP90AA1, HSP90AB1, HSP90B1, HSPA1A, HSPA1B, HSPA2, HSPA5, HSPA6, HSPA8, HSPA9, HSPB1, HSPB7, HSPB8, HSPD1, HSPE1, HSPH1, ID1, ID3, IDH2, IDH3B, IDI1, IER3, IFI27, IFI35, IFIT1, IFIT2, IFIT3, IFNG, IFRD1, IGF1, IGFBP1, IGFBP2, IGFBP3, IGFBP5, IGLL1, IL1B, IL1R1, IL1R2, IL20RA, IL33, IL33R, IL6, IL6R, INHBE, INS, INSIG1, IRF6, ITGA2, ITGAL, ITGB2, ITGB6, ITGB8, ITIH2, ITIH3, ITIH4, ITPKA, IVD, JUN, JUNB, KCNK4, KCNN4, KHK, KIF21B, KIT, KITLG, KLF15, KLF4, KLF5, KLF7, KLHL29, KLHL31, KLHL41, KLKB1, KMO, KMT2A, KRT18, KRT19, KRT79, KRT83, KYNU, LAMB2, LAMC2, LAPTM4B, LASP1, LATS1, LBP, LCAT, LCP1, LDB3, LDHA, LDLR, LECT2, LEF1, LEP, LEPR, LHB, LHCGR, LIF, LIMA1, LIN7A, LIPC, LIPE, LIPG, LMOD3, LOX, LPL, LRG1, LRP1, LRP2, LRP4, LRRC38, LSM5, LSS, LTA4H, LTBP1, LTF, LTK, MACROD1, MAFF, MAGI2, MAOA, MAOB, MAP1LC3A, MAP1LC3B, MAP3K13, MAPK1, MAPK3, MAPK6, MASP1, MAT1A, MAT2A, MB, MBL2, MCHR1, MCM2, MCM3, MCM5, MDFI, MDH1, MDH2, ME1, ME2, MECOM, MEI1, MERTK, MEST, MFN1, MFSD8, MGLL, MGST2, MGST3, MIF, MINPP1, MIOX, MIPEP, MISP, MKI67, MLF1, MMD, MMP2, MMP7, MMP9, MOGAT1, MOXD1, MPDZ, MPO, MPZ, MPZL2, MR1, MRPL38, MRPL4, MRPL50, MSMO1, MST1, MSTN, MT-CO2, MT-CO3, MT-CYB, MT-ND1, MT-ND2, MT-ND3, MT2A, MT3, MTCH2, MTHFD1L, MTMR7, MTOR, MTTP, MUC4, MVK, MX1, MYBPH, MYC, MYD88, MYH7, MYL1, MYL9, MYLK2, MYO18B, MYO1B, MYO5B, MYOM2, MYOZ1, NACC2, NAGK, NANOG, NANS, NAPA, NAT2, NAXE, NCAPD2, NCAPG, NCAPH, NCEH1, NDRG1, NDUFA2, NDUFA5, NDUFB11, NDUFB2, NDUFB3, NDUFB6, NDUFB7, NDUFB9, NDUFC1, NDUFC2, NDUFS1, NDUFS4, NDUFS5, NDUFS6, NDUFS7, NDUFS8, NDUFV2, NEB, NEURL3, NEXMIF, NEXN, NFE2L2, NFIL3, NFKB1, NFKBIA, NFU1, NHSL1, NIBAN1, NID1, NIPSNAP3A, NMRK2, NOL3, NOS2, NOS3, NPM1, NPNT, NPR1, NPTX1, NQO1, NR0B2, NR1D2, NR1H3, NR1H4, NR1I2, NR1I3, NR5A1, NREP, NRG1, NRG2, NRP1, NSDHL, NT5C3A, NUBPL, NUPR1, NXPH3, OAT, OAZ2, OBSCN, OCLN, ODC1, OGDH, OLFM1, ORC1, ORM1, ORM2, OSGIN1, OTC, OVOL1, OXNAD1, P2RX1, P2RX7, P3H4, P4HA1, P4HA2, P4HB, PABPC1, PAFAH1B3, PAG1, PAH, PANK1, PANX2, PAPSS2, PAX6, PAX8, PCGF2, PCK1, PCK2, PCLO, PCNA, PCSK1, PCSK4, PCTP, PDE1B, PDE2A, PDE4B, PDGFD, PDHA1, PDIA3, PDIA4, PDIA5, PDIA6, PDK2, PDK4, PDLIM2, PDX1, PDZD8, PECR, PEG3, PELO, PEMT, PER2, PER3, PEX11A, PEX13, PEX19, PFKL, PGAP1, PGF, PGK1, PGM1, PGM2, PGM3, PGR, PGRMC2, PHGDH, PID1, PIGQ, PIK3C2G, PIK3C3, PIK3R1, PISD, PITPNB, PKLR, PKP3, PLA1A, PLA2G2A, PLAGL1, PLAUR, PLBD1, PLEK, PLEKHH2, PLIN1, PLIN2, PLIN4, PLIN5, PLPP3, PLS1, PLS3, PLSCR1, PLTP, PLXND1, PMVK, PNP, PNPLA2, POLR1B, POLR3H, PON1, PON2, POR, PPA2, PPARA, PPARD, PPARG, PPARGC1A, PPIB, PPIF, PPIL3, PPM1G, PPP1R13L, PPP1R14A, PPP1R15A, PPP2R3A, PPP2R5A, PRDX3, PRDX6, PRICKLE2, PRKAA1, PRKAB1, PRKCA, PRKCB, PRLR, PRNP, PROC, PRPS2, PRR15L, PRRT2, PSAP, PSAT1, PSMA1, PSMA4, PSMA5, PSMA6, PSMA7, PSMB1, PSMB10, PSMB3, PSMB4, PSMB5, PSMB6, PSMB8, PSMC1, PSMC2, PSMC4, PSMC5, PSMD12, PSMD13, PSMD14, PSMD2, PSMD4, PSORS1C2, PSRC1, PTEN, PTER, PTGS2, PTMA, PTP4A1, PTPRB, PTPRD, PTPRF, PTPRZ1, PVALB, PVR, PXDN, PXMP2, PXMP4, PXN, PYGL, PYGM, RAB3B, RAB3IP, RAB6A, RABAC1, RAD23B, RADIL, RAG1, RAG2, RAMP3, RAP2B, RARRES1, RASD1, RASGEF1C, RASGRP1, RASL10B, RASSF6, RB1, RBL2, RBMS3, RBP2, RDH12, RDH5, RELA, RELT, RETSAT, RFC1, RFC2, RGCC, RGMA, RGN, RGS3, RGS8, RHOB, RIDA, RIN3, RIPOR3, RND1, RPA3, RPL13, RPL17, RPL18, RPL22L1, RPL27A, RPL3, RPL36A, RPL3L, RPL4, RPL6, RPL7A, RPL8, RPLP0, RPS10, RPS19, RPS20, RPS21, RPS3A, RPS5, RPS6, RPSA, RRAD, RRM1, RRM2, RRP12, RTN4, RWDD1, RXRA, RYR1, RYR2, S100A13, S100A14, S100A8, S100B, S100G, SAA1, SAA2, SACK1B, SACK1E, SAE1, SAP18, SAP30, SAR1B, SARS1, SBK2, SCARB1, SCD, SCD5, SCN1A, SCN4B, SCP2, SDC1, SDC2, SDC3, SDHA, SDR9C7, SDS, SEC14L2, SEC61G, SELENOP, SEMA3E, SEMA3F, SERPINA1, SERPINA3, SERPINA5, SERPINA6, SERPINB6, SERPIND1, SERPINE1, SERPINE2, SERPINF1, SERPINF2, SERPING1, SERTAD4, SETBP1, SFN, SFXN1, SGCG, SGK1, SH2D7, SH3BGR, SH3BGRL2, SHC4, SHCBP1, SHH, SHMT1, SLC10A1, SLC10A2, SLC13A1, SLC13A2, SLC16A3, SLC17A8, SLC1A1, SLC22A11, SLC22A12, SLC22A5, SLC22A6, SLC22A7, SLC22A8, SLC25A1, SLC25A20, SLC25A30, SLC25A34, SLC25A4, SLC25A47, SLC25A5, SLC27A1, SLC27A2, SLC27A4, SLC27A5, SLC2A1, SLC2A12, SLC2A2, SLC2A4, SLC30A1, SLC34A2, SLC35F3, SLC37A4, SLC38A1, SLC38A2, SLC38A4, SLC39A13, SLC3A2, SLC40A1, SLC41A2, SLC4A11, SLC4A4, SLC5A1, SLC6A6, SLC7A1, SLC7A11, SLC7A5, SLCO1B1, SLCO1C1, SLCO2B1, SLCO4A1, SLFN5, SMAD1, SMARCA4, SMARCAL1, SMOC2, SMOX, SMPD3, SNAI2, SNN, SOAT1, SOCS2, SOD1, SOD2, SORBS1, SORT1, SPARC, SPON2, SPP2, SPX, SQLE, SQSTM1, SRD5A1, SRD5A2, SREBF1, SREBF2, SRGAP3, SRL, SSR2, SSRP1, ST3GAL5, STAC3, STAR, STARD4, STAT4, STAT6, STC2, STEAP4, STIP1, STMN1, STON2, STX4, SUCLG1, SULT1A1, SULT1B1, SULT1E1, SULT2A1, SUPT16H, SUSD2, SYNE2, SYNPO2L, TAC1, TAFA5, TAGLN, TAP1, TARS1, TAS1R1, TAT, TBP, TCEA3, TCIM, TCL1B, TCN2, TEK, TENM3, TET1, TET3, TEX264, TEX36, TF, TFRC, TGFB2, TGFB3, TGFBR3, TGIF2, THBS2, THOP1, THRA, THRB, THRSP, TIGIT, TIMM8B, TIMP3, TJP1, TKFC, TLN1, TLR3, TLR4, TMCC3, TMEM100, TMEM120A, TMEM128, TMEM14C, TMEM150C, TMEM154, TMEM158, TMEM38A, TMEM45A, TMOD4, TMSB10, TMSB4X, TMTC2, TNC, TNF, TNFAIP2, TNFRSF21, TNFSF10, TNIP1, TNNI2, TNNT3, TNS3, TOMM40, TOP2A, TP53, TP63, TPBG, TPI1, TPM1, TPM2, TPT1, TRAF2, TRAF6, TRAP1, TRDN, TREH, TRIB1, TRIB3, TRIM29, TRIM54, TRIM63, TRIP13, TRPC1, TRPV2, TRPV6, TSC22D3, TSHB, TSHR, TSKU, TSPAN8, TSPO, TSPO2, TSR1, TTC21A, TTC39A, TTF1, TTLL10, TTR, TUBA4A, TUBB2A, TXNIP, TXNRD1, TYK2, UBALD1, UBE2B, UBE2C, UBE2V2, UCP1, UCP2, UGDH, UGT1A1, UGT2A3, UGT2B10, UGT2B17, UGT2B7, UGT8, UHRF1, ULK1, UPP1, UQCR10, UQCR11, UQCRC2, UQCRQ, USP10, USP2, VASN, VDAC2, VEGFA, VILL, VLDLR, VNN1, VSNL1, VTI1A, VTN, VWA8, WNT11, WNT3A, WNT4, WNT5A, XBP1, XDH, XIRP1, XKR5, YAP1, YARS1, YBX3, ZBED5, ZBTB7C, ZEB2, ZFP37, ZGRF1, ZNF850

Column: pcbi.1014665.s002.xlsx-TableS2-Unnamed_2
Genes (34): AKR1B10, AR, CA2, CDC25A, CES1, CES2, FAAH, FABP2, FABP3, FABP4, FABP5, FFAR1, FNTA, FNTB, GPBAR1, GRM2, GRM3, GRM6, HSD11B1, KDM2A, KDM5C, NR1H4, ODC1, PHF8, POLB, PPARA, PPARD, PTGER2, PTGFR, PTPN1, SHBG, SLC22A6, UGT2B7, VDR

Column: pcbi.1014665.s002.xlsx-TableS2-Unnamed_4
Genes (1573): A2M, AAK1, ABAT, ABCA1, ABCA3, ABCB1, ABCB11, ABCB4, ABCC1, ABCC2, ABCC3, ABCC4, ABCC5, ABCD3, ABCG1, ABCG2, ABCG5, ABCG8, ABTB2, ACAA1, ACAA2, ACACA, ACACB, ACAD10, ACAD11, ACADL, ACADM, ACADSB, ACADVL, ACAT1, ACAT2, ACHE, ACKR4, ACLY, ACO1, ACO2, ACOT1, ACOT12, ACOT2, ACOT4, ACOT6, ACOT7, ACOT8, ACOX1, ACOX2, ACOX3, ACP1, ACP3, ACSF2, ACSL1, ACSL3, ACSL4, ACSL5, ACSL6, ACSM1, ACSM3, ACSM5, ACSS2, ACTA1, ACTA2, ACTB, ACTN3, ACVRL1, ADA, ADAMTS20, ADAMTS5, ADAMTSL5, ADARB1, ADCY10, ADCY2, ADGRG3, ADGRL3, ADH4, ADH6, ADH7, ADIPOQ, ADIPOR2, ADORA1, ADRM1, ADTRP, AFP, AGBL1, AGPAT2, AGRN, AGT, AGXT, AHSG, AIF1L, AIG1, AK4, AKR1B10, AKR1C1, AKR1C3, AKR1D1, AKT1, AKTIP, ALAS1, ALAS2, ALB, ALCAM, ALDH1A1, ALDH1B1, ALDH1L1, ALDH1L2, ALDH2, ALDH3A2, ALDH5A1, ALDH7A1, ALDH9A1, ALDOA, ALDOB, ALPG, ALPK2, ALPK3, ALPL, AMBP, AMD1, AMOTL2, AMPD1, AMZ1, ANGPT4, ANGPTL4, ANK3, ANKHD1, ANKRD1, ANKRD23, ANXA13, ANXA3, ANXA4, ANXA5, ANXA7, AOC2, AOX1, AP3S1, APCS, APEH, APLF, APOA1, APOA2, APOA4, APOA5, APOB, APOBEC2, APOC1, APOC3, APOC4, APOD, APOE, APOO, APP, APRT, AQP3, AQP7, AQP9, AR, ARAP2, AREG, ARG1, ARG2, ARHGAP44, ARHGEF19, ARHGEF2, ARL4A, ARNT, ASB14, ASB16, ASL, ASNS, ASPH, ASS1, ATAD1, ATF3, ATF4, ATG3, ATG5, ATG7, ATP1A1, ATP1B1, ATP2B2, ATP5F1A, ATP5F1E, ATP5MG, AVPR1A, AXIN2, B2M, B4GALT5, B4GAT1, BAAT, BAD, BAG2, BAIAP2L1, BAK1, BANF1, BATF, BAX, BCAR1, BCL2, BCL2L1, BCL2L13, BDH2, BECN1, BET1, BHLHE41, BHMT, BICDL1, BIRC5, BLVRA, BLVRB, BMP2, BMP4, BMP7, BNC1, BNIP3, BPHL, BRD3, BRI3BP, BRICD5, BRPF1, BUB1, C1QBP, C1QTNF6, C1R, C1S, C2, C3, C4A, C4B, C5, C6, C8A, C8B, C8G, C9, CA2, CABCOCO1, CACNA1D, CACNG1, CALR, CALU, CAMKK1, CAPG, CAPN8, CAPSL, CASP3, CASP6, CASP9, CASQ1, CAT, CAV1, CAV2, CAV3, CAVIN1, CAVIN3, CAVIN4, CBARP, CBR1, CBS, CCAR1, CCAR2, CCL2, CCL3, CCL5, CCL7, CCN1, CCN2, CCN5, CCNA1, CCNA2, CCNB1, CCNB2, CCND1, CCND3, CCNE1, CCNG1, CCNG2, CCT3, CD14, CD163, CD177, CD200, CD34, CD36, CD3E, CD46, CD52, CD55, CD59, CDC20, CDC25A, CDC27, CDC34, CDCA3, CDCA5, CDH1, CDK1, CDK4, CDKN1A, CDKN1C, CDKN2A, CDKN3, CDO1, CDON, CDV3, CEBPA, CEBPD, CEBPG, CELF5, CEMIP, CEP170B, CES1, CES2, CES3, CFB, CFH, CFI, CFL2, CFTR, CHAC1, CHCHD2, CHD7, CHKB, CHORDC1, CHPT1, CHRNA2, CHST1, CHST3, CIDEA, CIDEC, CILP, CIRBP, CISD1, CKMT2, CLDN1, CLEC18A, CLEC4F, CLU, CLUH, CLYBL, CMPK2, CMTM6, CMYA5, CNDP2, CNP, COL14A1, COL17A1, COL1A1, COL1A2, COL3A1, COL4A1, COL4A2, COL5A1, COL5A3, COL6A3, COLQ, COMT, COMTD1, COX15, COX20, COX4I1, COX5A, COX5B, COX6B2, COX7C, CP, CPM, CPNE2, CPS1, CPT1A, CPT1B, CPT2, CPZ, CRABP2, CRAT, CREB3L3, CRELD2, CRIP2, CROT, CRP, CRYAA, CRYAB, CRYBA2, CS, CSAD, CSF1, CSN2, CSRP2, CSRP3, CSTA, CTBP2, CTH, CTNNB1, CTNND1, CTSB, CTSC, CTSD, CTSK, CTSW, CXCL1, CXCL10, CXCL12, CXCL14, CXCL2, CXCL8, CXCR4, CXXC4, CXXC5, CYB5B, CYB5R3, CYCS, CYP11A1, CYP17A1, CYP19A1, CYP1A1, CYP1A2, CYP24A1, CYP26B1, CYP27A1, CYP2A6, CYP2B6, CYP2C18, CYP2C19, CYP2D6, CYP2E1, CYP39A1, CYP3A4, CYP3A7, CYP4A11, CYP4A22, CYP4B1, CYP4F11, CYP4V2, CYP51A1, CYP7A1, CYP8B1, DAB2, DAG1, DAP, DAPK2, DARS2, DBI, DBP, DCLK1, DDC, DDIT3, DECR1, DECR2, DES, DGAT1, DGAT2, DGKH, DHCR24, DHCR7, DHFR, DHRS4, DHRS7C, DHRS9, DIABLO, DIO2, DLAT, DLC1, DLST, DMGDH, DNAH6, DNAJA1, DNAJA2, DNAJA4, DNAJB1, DNAJB9, DNAJC15, DNMT1, DNMT3A, DNMT3B, DPEP1, DPP4, DSC1, DSP, DUT, E2F8, EBI3, ECH1, ECHS1, ECI1, ECI2, EEF1A2, EEF1D, EEF1G, EEF2, EFHD1, EFNA4, EFR3B, EGF, EGFR, EGR1, EHD1, EHHADH, EIF2B3, EIF2S1, EIF3D, EIF3H, EIF3I, EIF3J, EIF4EBP1, ELN, ELOVL4, ELOVL5, ELOVL6, ENG, ENGASE, ENO1, ENO2, ENO3, ENPP3, ENTPD8, EPCAM, EPHB4, EPHX1, EPHX2, EPS8L2, ERBB3, ERMP1, ERN1, ERP29, ERVFRD-1, ESPN, ESR1, ESR2, ETFA, ETFB, ETFDH, ETV4, ETV5, EXTL1, EYA4, EZR, F10, F11, F13B, F2, F5, F7, FA2H, FAAH, FABP1, FABP2, FABP3, FABP4, FABP5, FABP6, FABP7, FADS1, FADS2, FAH, FAIM, FAM131B, FAM162A, FAM217B, FASN, FASTKD2, FAT2, FBLIM1, FBLN1, FBN1, FBP1, FBP2, FBXO21, FBXO30, FBXO32, FBXO40, FBXO5, FBXW7, FCGR2A, FDFT1, FDPS, FECH, FERMT1, FFAR1, FGA, FGB, FGFBP1, FGFR2, FGFR3, FGFR4, FGFRL1, FGG, FHL1, FKBP1A, FKBP4, FKBP5, FMO1, FMO5, FN1, FNTA, FNTB, FOS, FOSB, FOXA1, FOXP4, FRMD6, FSCN1, FTCD, FTH1, FUS, FZD2, FZD7, G0S2, G3BP1, G6PC1, GAD1, GADD45B, GALT, GAPDH, GARS1, GART, GATA6, GATM, GCDH, GCH1, GCHFR, GCK, GCKR, GCLC, GCLM, GCNT1, GCSH, GDE1, GDF15, GFPT1, GJA1, GJA4, GK, GLG1, GLOD4, GLRB, GLRX, GLS2, GLUD1, GLUL, GM2A, GMFB, GMPR, GNA13, GNA14, GNAS, GNE, GNG13, GNL3, GOLGA8A, GOPC, GOT1, GPAM, GPAT3, GPBAR1, GPC3, GPD1, GPD2, GPT, GPX2, GPX3, GPX4, GRB10, GRHPR, GRM2, GRM3, GRM6, GRN, GRPEL1, GRPEL2, GSR, GSTA1, GSTA2, GSTA3, GSTA4, GSTA5, GSTK1, GSTM1, GSTM2, GSTM3, GSTM4, GSTP1, GSTT2, GUCY2C, GYS2, H1-0, H1-2, H1-3, H1-4, HACL1, HADH, HADHA, HADHB, HAL, HAO2, HBA1, HBA2, HCAR1, HCAR2, HCN4, HDC, HDLBP, HELLS, HEPACAM, HEPHL1, HEXB, HEY1, HGF, HHATL, HHEX, HIGD1A, HIPK2, HIVEP1, HIVEP3, HJURP, HK2, HKDC1, HLA-DRB5, HMGA1, HMGB2, HMGCL, HMGCR, HMGCS1, HMGCS2, HMOX1, HNF1A, HNF4A, HNMT, HNRNPAB, HOXA5, HOXB2, HOXB7, HOXC5, HOXD10, HPGD, HPRT1, HPX, HRC, HSD11B1, HSD11B2, HSD17B1, HSD17B11, HSD17B13, HSD17B2, HSD17B3, HSD17B4, HSD17B7, HSD3B1, HSD3B7, HSDL2, HSP90AA1, HSP90AB1, HSP90B1, HSPA1A, HSPA1B, HSPA2, HSPA5, HSPA6, HSPA8, HSPA9, HSPB1, HSPB7, HSPB8, HSPD1, HSPE1, HSPH1, ID1, ID3, IDH2, IDH3B, IDI1, IER3, IFI27, IFI35, IFIT1, IFIT2, IFIT3, IFNG, IFRD1, IGF1, IGFBP1, IGFBP2, IGFBP3, IGFBP5, IGLL1, IL1B, IL1R1, IL1R2, IL20RA, IL33, IL33R, IL6, IL6R, INHBE, INS, INSIG1, IRF6, ITGA2, ITGAL, ITGB2, ITGB6, ITGB8, ITIH2, ITIH3, ITIH4, ITPKA, IVD, JUN, JUNB, KCNK4, KCNN4, KDM2A, KDM5C, KHK, KIF21B, KIT, KITLG, KLF15, KLF4, KLF5, KLF7, KLHL29, KLHL31, KLHL41, KLKB1, KMO, KMT2A, KRT18, KRT19, KRT79, KRT83, KYNU, LAMB2, LAMC2, LAPTM4B, LASP1, LATS1, LBP, LCAT, LCP1, LDB3, LDHA, LDLR, LECT2, LEF1, LEP, LEPR, LHB, LHCGR, LIF, LIMA1, LIN7A, LIPC, LIPE, LIPG, LMOD3, LOX, LPL, LRG1, LRP1, LRP2, LRP4, LRRC38, LSM5, LSS, LTA4H, LTBP1, LTF, LTK, MACROD1, MAFF, MAGI2, MAOA, MAOB, MAP1LC3A, MAP1LC3B, MAP3K13, MAPK1, MAPK3, MAPK6, MASP1, MAT1A, MAT2A, MB, MBL2, MCHR1, MCM2, MCM3, MCM5, MDFI, MDH1, MDH2, ME1, ME2, MECOM, MEI1, MERTK, MEST, MFN1, MFSD8, MGLL, MGST2, MGST3, MIF, MINPP1, MIOX, MIPEP, MISP, MKI67, MLF1, MMD, MMP2, MMP7, MMP9, MOGAT1, MOXD1, MPDZ, MPO, MPZ, MPZL2, MR1, MRPL38, MRPL4, MRPL50, MSMO1, MST1, MSTN, MT-CO2, MT-CO3, MT-CYB, MT-ND1, MT-ND2, MT-ND3, MT2A, MT3, MTCH2, MTHFD1L, MTMR7, MTOR, MTTP, MUC4, MVK, MX1, MYBPH, MYC, MYD88, MYH7, MYL1, MYL9, MYLK2, MYO18B, MYO1B, MYO5B, MYOM2, MYOZ1, NACC2, NAGK, NANOG, NANS, NAPA, NAT2, NAXE, NCAPD2, NCAPG, NCAPH, NCEH1, NDRG1, NDUFA2, NDUFA5, NDUFB11, NDUFB2, NDUFB3, NDUFB6, NDUFB7, NDUFB9, NDUFC1, NDUFC2, NDUFS1, NDUFS4, NDUFS5, NDUFS6, NDUFS7, NDUFS8, NDUFV2, NEB, NEURL3, NEXMIF, NEXN, NFE2L2, NFIL3, NFKB1, NFKBIA, NFU1, NHSL1, NIBAN1, NID1, NIPSNAP3A, NMRK2, NOL3, NOS2, NOS3, NPM1, NPNT, NPR1, NPTX1, NQO1, NR0B2, NR1D2, NR1H3, NR1H4, NR1I2, NR1I3, NR5A1, NREP, NRG1, NRG2, NRP1, NSDHL, NT5C3A, NUBPL, NUPR1, NXPH3, OAT, OAZ2, OBSCN, OCLN, ODC1, OGDH, OLFM1, ORC1, ORM1, ORM2, OSGIN1, OTC, OVOL1, OXNAD1, P2RX1, P2RX7, P3H4, P4HA1, P4HA2, P4HB, PABPC1, PAFAH1B3, PAG1, PAH, PANK1, PANX2, PAPSS2, PAX6, PAX8, PCGF2, PCK1, PCK2, PCLO, PCNA, PCSK1, PCSK4, PCTP, PDE1B, PDE2A, PDE4B, PDGFD, PDHA1, PDIA3, PDIA4, PDIA5, PDIA6, PDK2, PDK4, PDLIM2, PDX1, PDZD8, PECR, PEG3, PELO, PEMT, PER2, PER3, PEX11A, PEX13, PEX19, PFKL, PGAP1, PGF, PGK1, PGM1, PGM2, PGM3, PGR, PGRMC2, PHF8, PHGDH, PID1, PIGQ, PIK3C2G, PIK3C3, PIK3R1, PISD, PITPNB, PKLR, PKP3, PLA1A, PLA2G2A, PLAGL1, PLAUR, PLBD1, PLEK, PLEKHH2, PLIN1, PLIN2, PLIN4, PLIN5, PLPP3, PLS1, PLS3, PLSCR1, PLTP, PLXND1, PMVK, PNP, PNPLA2, POLB, POLR1B, POLR3H, PON1, PON2, POR, PPA2, PPARA, PPARD, PPARG, PPARGC1A, PPIB, PPIF, PPIL3, PPM1G, PPP1R13L, PPP1R14A, PPP1R15A, PPP2R3A, PPP2R5A, PRDX3, PRDX6, PRICKLE2, PRKAA1, PRKAB1, PRKCA, PRKCB, PRLR, PRNP, PROC, PRPS2, PRR15L, PRRT2, PSAP, PSAT1, PSMA1, PSMA4, PSMA5, PSMA6, PSMA7, PSMB1, PSMB10, PSMB3, PSMB4, PSMB5, PSMB6, PSMB8, PSMC1, PSMC2, PSMC4, PSMC5, PSMD12, PSMD13, PSMD14, PSMD2, PSMD4, PSORS1C2, PSRC1, PTEN, PTER, PTGER2, PTGFR, PTGS2, PTMA, PTP4A1, PTPN1, PTPRB, PTPRD, PTPRF, PTPRZ1, PVALB, PVR, PXDN, PXMP2, PXMP4, PXN, PYGL, PYGM, RAB3B, RAB3IP, RAB6A, RABAC1, RAD23B, RADIL, RAG1, RAG2, RAMP3, RAP2B, RARRES1, RASD1, RASGEF1C, RASGRP1, RASL10B, RASSF6, RB1, RBL2, RBMS3, RBP2, RDH12, RDH5, RELA, RELT, RETSAT, RFC1, RFC2, RGCC, RGMA, RGN, RGS3, RGS8, RHOB, RIDA, RIN3, RIPOR3, RND1, RPA3, RPL13, RPL17, RPL18, RPL22L1, RPL27A, RPL3, RPL36A, RPL3L, RPL4, RPL6, RPL7A, RPL8, RPLP0, RPS10, RPS19, RPS20, RPS21, RPS3A, RPS5, RPS6, RPSA, RRAD, RRM1, RRM2, RRP12, RTN4, RWDD1, RXRA, RYR1, RYR2, S100A13, S100A14, S100A8, S100B, S100G, SAA1, SAA2, SACK1B, SACK1E, SAE1, SAP18, SAP30, SAR1B, SARS1, SBK2, SCARB1, SCD, SCD5, SCN1A, SCN4B, SCP2, SDC1, SDC2, SDC3, SDHA, SDR9C7, SDS, SEC14L2, SEC61G, SELENOP, SEMA3E, SEMA3F, SERPINA1, SERPINA3, SERPINA5, SERPINA6, SERPINB6, SERPIND1, SERPINE1, SERPINE2, SERPINF1, SERPINF2, SERPING1, SERTAD4, SETBP1, SFN, SFXN1, SGCG, SGK1, SH2D7, SH3BGR, SH3BGRL2, SHBG, SHC4, SHCBP1, SHH, SHMT1, SLC10A1, SLC10A2, SLC13A1, SLC13A2, SLC16A3, SLC17A8, SLC1A1, SLC22A11, SLC22A12, SLC22A5, SLC22A6, SLC22A7, SLC22A8, SLC25A1, SLC25A20, SLC25A30, SLC25A34, SLC25A4, SLC25A47, SLC25A5, SLC27A1, SLC27A2, SLC27A4, SLC27A5, SLC2A1, SLC2A12, SLC2A2, SLC2A4, SLC30A1, SLC34A2, SLC35F3, SLC37A4, SLC38A1, SLC38A2, SLC38A4, SLC39A13, SLC3A2, SLC40A1, SLC41A2, SLC4A11, SLC4A4, SLC5A1, SLC6A6, SLC7A1, SLC7A11, SLC7A5, SLCO1B1, SLCO1C1, SLCO2B1, SLCO4A1, SLFN5, SMAD1, SMARCA4, SMARCAL1, SMOC2, SMOX, SMPD3, SNAI2, SNN, SOAT1, SOCS2, SOD1, SOD2, SORBS1, SORT1, SPARC, SPON2, SPP2, SPX, SQLE, SQSTM1, SRD5A1, SRD5A2, SREBF1, SREBF2, SRGAP3, SRL, SSR2, SSRP1, ST3GAL5, STAC3, STAR, STARD4, STAT4, STAT6, STC2, STEAP4, STIP1, STMN1, STON2, STX4, SUCLG1, SULT1A1, SULT1B1, SULT1E1, SULT2A1, SUPT16H, SUSD2, SYNE2, SYNPO2L, TAC1, TAFA5, TAGLN, TAP1, TARS1, TAS1R1, TAT, TBP, TCEA3, TCIM, TCL1B, TCN2, TEK, TENM3, TET1, TET3, TEX264, TEX36, TF, TFRC, TGFB2, TGFB3, TGFBR3, TGIF2, THBS2, THOP1, THRA, THRB, THRSP, TIGIT, TIMM8B, TIMP3, TJP1, TKFC, TLN1, TLR3, TLR4, TMCC3, TMEM100, TMEM120A, TMEM128, TMEM14C, TMEM150C, TMEM154, TMEM158, TMEM38A, TMEM45A, TMOD4, TMSB10, TMSB4X, TMTC2, TNC, TNF, TNFAIP2, TNFRSF21, TNFSF10, TNIP1, TNNI2, TNNT3, TNS3, TOMM40, TOP2A, TP53, TP63, TPBG, TPI1, TPM1, TPM2, TPT1, TRAF2, TRAF6, TRAP1, TRDN, TREH, TRIB1, TRIB3, TRIM29, TRIM54, TRIM63, TRIP13, TRPC1, TRPV2, TRPV6, TSC22D3, TSHB, TSHR, TSKU, TSPAN8, TSPO, TSPO2, TSR1, TTC21A, TTC39A, TTF1, TTLL10, TTR, TUBA4A, TUBB2A, TXNIP, TXNRD1, TYK2, UBALD1, UBE2B, UBE2C, UBE2V2, UCP1, UCP2, UGDH, UGT1A1, UGT2A3, UGT2B10, UGT2B17, UGT2B7, UGT8, UHRF1, ULK1, UPP1, UQCR10, UQCR11, UQCRC2, UQCRQ, USP10, USP2, VASN, VDAC2, VDR, VEGFA, VILL, VLDLR, VNN1, VSNL1, VTI1A, VTN, VWA8, WNT11, WNT3A, WNT4, WNT5A, XBP1, XDH, XIRP1, XKR5, YAP1, YARS1, YBX3, ZBED5, ZBTB7C, ZEB2, ZFP37, ZGRF1, ZNF850

Column: pcbi.1014665.s003.xlsx-TableS3-TableS3_Targets_for_IgA_nephropathy
Genes (619): ABCA1, ACE, ACE2, ACKR2, ACOXL, ACTN1, ACTN4, ADAM10, ADAMTS5, ADD1, ADD2, ADGRG6, ADH1B, ADIPOQ, ADM, ADRB2, ADRB3, AGT, AGTR1, AGTR2, AKR1B1, ALB, ALOX5, ALOX5AP, AMBP, ANPEP, APOB, APOE, APOH, APOL1, AQP2, ARCN1, ASGR1, ASGR2, ASXL1, ATL1, ATP7B, AVP, AXDND1, AXL, B2M, B3GNT2, B4GALT1, BACH1, BAX, BCL2, BDKRB2, BMP6, BMP7, BSG, C1D, C1GALT1, C1GALT1C1, C1QA, C1QB, C1QC, C1QTNF3, C3, C3AR1, C4A, C4B, C4BPA, C4BPB, C5, C5AR1, C8G, CABIN1, CALR, CAMP, CAP1, CARD8, CARD9, CASQ1, CAT, CBS, CCL2, CCL20, CCL25, CCL28, CCL3, CCL5, CCN1, CCN2, CCND1, CCR1, CCR2, CCR5, CCR6, CD14, CD163, CD19, CD2, CD22, CD248, CD28, CD2AP, CD36, CD4, CD40, CD40LG, CD44, CD55, CD59, CD5L, CD69, CD79A, CD80, CD84, CD86, CDH1, CDH11, CDK2, CDKN1B, CETP, CFB, CFH, CFHR1, CFHR3, CFHR4, CFHR5, CFP, CFTR, CGAS, CHGA, CHIA, CLCN5, CLEC12A, CLEC4A, CLU, CMA1, CMIP, COL18A1, COL2A1, COL4A1, COL4A2, COL4A3, COL4A4, COL4A5, COL4A6, COL7A1, COLEC11, COPA, COPB2, COPG1, COPZ1, COQ2, CP, CRP, CSF1, CSF2, CTLA4, CX3CL1, CX3CR1, CXCL1, CXCL10, CXCL13, CXCL8, CXCL9, CXCR2, CXCR3, CYBA, CYLD, CYP11B2, CYP19A1, CYP21A2, CYP24A1, CYP2C9, CYP2J2, CYP3A4, DCN, DDN, DDR1, DEFA3, DEFA5, DEFA6, DKK3, DNASE2, DNMT1, DNMT3A, DNMT3B, DPP4, DPP8, DPP9, DRD1, DRD2, E2F1, EDN1, EDNRA, EDNRB, EEF1A1, EGF, ENAH, ENG, ENPP1, EPHX2, ESR1, F10, F11, F12, F2, F2RL1, F3, F5, FABP1, FABP4, FAR2, FAS, FASLG, FCAMR, FCAR, FCER1A, FCER2, FCGR1A, FCGR2A, FCGR2B, FCGR3A, FCGR3B, FCN1, FCN2, FCN3, FCRL1, FCRL2, FCRL3, FCRL6, FCRLB, FDX1, FGA, FGB, FLT1, FLT3, FMOD, FN1, FUT4, GADD45B, GADD45G, GALNT12, GALNT2, GAPDH, GAS6, GATA3, GCLM, GCM1, GDF15, GGT1, GJA4, GLA, GNB3, GNE, GNG2, GOLGA2, GOLPH3, GP1BA, GP6, GPRC5B, GPX3, GSN, GYS1, H1-5, H3C14, HAVCR1, HAVCR2, HDAC6, HECW1, HFE, HIF1A, HIPK2, HLA-A, HLA-B, HLA-DMA, HLA-DMB, HLA-DPA1, HLA-DPB1, HLA-DQA1, HLA-DQB1, HLA-DRB1, HMGB1, HMGB2, HMGCR, HMOX1, HNRNPA2B1, HORMAD2, HPSE, HPX, HRAS, HSPD1, HSPG2, HTR2A, IAPP, ICAM1, ICOS, IFIH1, IFNA1, IFNB1, IFNG, IGBP1, IGF1, IGF1R, IGFBP1, IGHMBP2, IL10, IL11, IL13, IL15, IL17A, IL18, IL18BP, IL1A, IL1B, IL1R1, IL1RAPL2, IL1RN, IL2, IL21, IL22RA1, IL23R, IL2RA, IL2RB, IL33, IL33R, IL4, IL4R, IL5, IL5RA, IL6, IL6R, IL7, IL9, INF2, IRF3, IRF5, IRS1, ITGA1, ITGA2, ITGA4, ITGA5, ITGAL, ITGAM, ITGAX, ITGB1, ITGB2, ITGB3, JAK3, JCHAIN, JUN, KIRREL2, KITLG, KL, KPNA1, KPNA4, KRAS, LAMA1, LAMB1, LBR, LCN2, LGALS1, LGALS3, LIF, LIPC, LMX1B, LOC102723407, LPL, LRG1, LRP1, LRP2, LSM11, LTA, LTBP1, LTBR, LTF, LUM, MAPK1, MASP1, MASP2, MBL2, MBP, MCAM, MEFV, MEST, MICA, MIF, MKI67, MMP1, MMP12, MMP2, MMP7, MMP9, MOK, MPDU1, MPO, MST1R, MT-ATP6, MT-ND2, MT-ND4, MTHFR, MTMR3, MTOR, MTR, MTTP, MUC20, MX1, MYC, MYCT1, MYD88, MYH9, MYO1E, NAGA, NAGLU, NBL1, NDUFS3, NES, NEU1, NLRP3, NOS1, NOS2, NOS3, NOTCH1, NOTCH2, NOTCH3, NOTCH4, NPHS1, NPHS2, NPM1, NPPA, NPPC, NPY1R, NQO1, NR3C1, NTN4, NUP107, OSM, P3H2, PAFAH1B1, PARP1, PCNA, PDE5A, PDGFA, PDGFB, PDGFC, PDGFD, PDGFRB, PDLIM1, PDPN, PEBP4, PF4, PHLDB1, PIGR, PLA2G7, PLA2R1, PLAT, PLAU, PLAUR, PLCE1, PLG, PODXL, POMGNT2, PON1, POSTN, PPARA, PPARG, PPARGC1A, PPM1D, PPOX, PRAG1, PRCP, PROS1, PRTN3, PSMB8, PSMB9, PTEN, PTGDS, PTGER2, PTGS1, PTGS2, PTH1R, PTK2, RASGRP1, RB1, RCAN1, REN, RETN, RGS1, RHOA, RIGI, RNASE3, RNASEH2A, RNASEH2B, RNASEH2C, RPL36A-HNRNPH2, RUNX1, S100A8, S100A9, SAR1A, SCARB2, SCGB1A1, SDC2, SELE, SELL, SELP, SERPINA1, SERPINB7, SERPINE1, SERPINF2, SETD2, SFN, SGK1, SHC1, SHH, SIGLEC1, SLC12A3, SLC2A1, SLC3A1, SLC5A1, SLC5A2, SMAD2, SMAD3, SMAD4, SMAD7, SNX9, SOD1, SOD2, SOX15, SPINT2, SPP1, SPRY2, SPTB, SRSF2, ST6GAL1, ST6GALNAC2, STAT1, STAT3, STAT4, STAT6, STING1, STMN1, STUB1, SURF4, SYK, SYNPO, TAGLN, TAP1, TAP2, TBK1, TBXAS1, TBXT, TET2, TFF3, TFR2, TFRC, TGFB1, TGFB2, TGIF1, TGM2, THBD, THBS4, THY1, TIMP1, TJP1, TLR1, TLR10, TLR2, TLR3, TLR4, TLR7, TLR9, TMEM203, TNC, TNF, TNFAIP1, TNFRSF11A, TNFRSF11B, TNFRSF12A, TNFRSF13B, TNFRSF1A, TNFRSF1B, TNFRSF6B, TNFSF12-TNFSF13, TNFSF13, TNFSF13B, TNFSF14, TNR, TNS1, TP53, TPO, TRA, TRAF1, TRB, TRDN, TRIM33, TRIM40, TRPC6, TSBP1, TSLP, TWIST1, U2AF1, UBD, UBE2W, UBR3, UCHL1, UCP1, UCP2, UMOD, USP2, VASN, VAV3, VCAM1, VCL, VEGFA, VIM, VTN, VWCE, VWF, WAS, WFDC2, WNT4, WT1, XCL1, YIPF5, ZFYVE9, ZNF543

Column: pcbi.1014665.s003.xlsx-TableS3-Unnamed_2
Genes (309): ACCS, ACE, ACTA1, ACTN4, ADAMTS5, ADD1, ADIPOQ, ADM, AGT, AGTR1, AGTRAP, AGXT, ALB, AMACR, ANGPTL4, ANP32B, APOC1, ASAH1, B4GALT1, BAIAP2, BCR, BLID, BSG, BTK, C1GALT1, C1GALT1C1, C1QA, C3, C4A, C5, C5AR1, CARD9, CCDC97, CCL2, CCL20, CCNI, CCR2, CCR5, CCR6, CD151, CD163, CD19, CD28, CD2AP, CD38, CD4, CD40LG, CD79A, CDH1, CELF4, CFB, CFH, CFHR1, CFHR3, CFHR5, CFL1, CFP, CIAO2A, CLCN5, CLDN2, CLEC3B, CLU, CMIP, COL4A1, COL4A3, COL4A4, COL4A5, CORIN, CORT, CTSS, CX3CL1, CXCL1, CXCL12, CXCL16, CYP11B2, CYP4A11, CYP4A22, CYP4F11, CYP4F12, CYTH2, DACH1, DDN, DDR1, DEFA1, DEFA1B, DEFA3, DEFA4, DEFA5, DNAH11, DNLZ, DOCK10, DRD5, DUSP22, ECM1, EDNRA, ELL2, ERMP1, EXT2, FABP1, FABP2, FABP4, FAS, FASLG, FBXO27, FCAR, FCRL3, FCRL4, FCRL5, FKBP1A, FN1, FOS, FOSB, FUT8, GAS6, GATA5, GMFG, GNE, GPRC5A, GPX4, GRHPR, GSTM1, GUCA2B, HAVCR1, HCK, HDAC6, HLA-DPA1, HLA-DQB1, HLA-DRB1, HMGB2, HMGCR, HORMAD2, HP, HPRT1, HPX, HUS1, ICAM1, IDO1, IFI27, IFNA1, IFNA17, IFNA2, IFNG, IL10, IL18, IL1B, IL1R1, IL1RN, IL33, IL4, IL6, IMPDH1, IMPDH2, INS, IRF4, IRF8, IRS1, ITGAM, ITGAX, JMJD1C, JUN, KIRREL1, KIT, KLHL2, LAMA5, LIF, LRP2, LRRK2, LYN, LYRM2, MAFB, MAP3K15, MAS1, MASP1, MASP2, MBL2, MDN1, MEFV, METTL5, MFF, MIF, MISP3, MMP9, MPO, MTM1, MTOR, MYO1E, MYO3B, MYO9A, NAGA, NAGLU, NAPG, NEU1, NLRC5, NLRP3, NOS1, NOS2, NOS3, NPHS1, NPHS2, NR3C1, NTNG1, NYAP2, ODF1, OR10G6, OSM, OVOL1, PDE1A, PDGFB, PDPN, PF4, PIEZO2, PIGA, PIGR, PKD1L1, PKD1L3, PLA2R1, PLG, PLPPR3, POSTN, PPAT, PRAG1, PRB3, PRKDC, PRTN3, PYDC1, RARG, RBP4, REEP3, REL, REN, RENBP, RGS1, RHBDD1, RHPN1, RPS6KB1, RREB1, SC5D, SCGB1A1, SELE, SELL, SELP, SERPINA1, SERPINB7, SERPINE1, SH3PXD2A, SLC25A24, SLC4A5, SLC5A2, SLC6A12, SLC6A13, SLC6A18, SMN1, SNAPC4, SNX1, SNX22, SORL1, SPHKAP, SPP1, SPRY2, SREBF1, SRGN, SSB, SSTR2, ST6GAL1, ST6GALNAC2, STAT3, STAT4, STK36, STK39, SUGP1, SYK, TENM3, TFF3, TFRC, TGFB1, TGM2, TLR1, TLR4, TLR7, TLR9, TNC, TNF, TNFAIP2, TNFRSF10D, TNFRSF12A, TNFRSF13B, TNFRSF1A, TNFSF12, TNFSF13, TNFSF13B, TNFSF15, TNFSF8, TRAF6, TRMT9B, TSLP, TYROBP, UBE2L3, UBR3, UMOD, VAV3, VDR, VEGFA, VWF, WAS, WHAMM, WNK1, WT1, ZFYVE9, ZNF787
